Paper: PMC3620060 (part 5 of 8)
Gene lists read by software from the paper's tables and supplementary files (Rummagene). Names were converted to human gene symbols, whatever the organism studied; row order is not kept.

Column: pone.0060788.s002.xls-R521G_SE_psg-Ensembl_gene
Genes (66): GRK6, TRIM28, CC2D1A, AAMP, IRAK1, FUS, SNRNP70, MYO10, ENO1, MAP4K4, AMOT, RPS24, PHGDH, FAM50A, RPS6, RPL34, SUPT16H, MCM5, EWSR1, BLTP3B, ANO8, C1QBP, EEF2, SHMT2, MAP4, GIGYF2, GNAS, ZPR1, ANKLE2, FAM120A, TMEM131L, PARP1, EIF4G1, PKM, SFPQ, TXNDC17, IK, ANP32B, RPL35, IMPDH2, MACROH2A1, ATP1A1, MCM2, RMDN2, SRRM2, RPS19, MYL6B, FASN, SSRP1, H3-3A, EIF4G2, RSL1D1, TOM1, CLTC, EIF3F, RPL19, CYTH3, NUCKS1, PELP1, TCERG1, RTF1, EXOSC10, HDAC2, BRD4, DROSHA, B9D1

Column: pone.0060788.s002.xls-R522G_SE_psg-Gene
Genes (45): RAI1, KPNB1, HNRNPA2B1, SSRP1, PRPF8, HNRNPDL, EIF4G2, TRIM28, CANX, PKM, GANAB, SUPT16H, PHGDH, IRAK1, RPL35, RPS19, EWSR1, RPS14, FUS, INTS14, DDX27, SRSF5, PRKDC, YTHDC1, DIDO1, IK, RRM1, FAM50A, H3-3B, CCNB1, GNAS, HSP90B1, EIF4G1, PRPF40A, RPL34, RPL4, HNRNPM, ENO1, SMARCA4, SENP3, U2AF1, PSMD4, U2AF2, CKB, RPS6

Column: pone.0060788.s002.xls-R522G_SE_psg-Ensembl_gene
Genes (44): PKM, KPNB1, HNRNPA2B1, EIF4G2, CANX, PRPF40A, RPS19, SUPT16H, TRIM28, PRPF8, DIDO1, HNRNPM, SMARCA4, RAI1, U2AF1, INTS14, RPL35, FUS, ENO1, RPS14, IRAK1, IK, HNRNPDL, EIF4G1, RPL4, CKB, SENP3, RRM1, DDX27, SRSF5, PSMD4, HSP90B1, GNAS, CCNB1, SSRP1, EWSR1, RPS6, RPL34, PHGDH, GANAB, FAM50A, YTHDC1, H3-3A, U2AF2

Column: pone.0060788.s002.xls-FUS_SE_psg-Gene
Genes (16): RPL19, RPL34, NDUFS1, PRKDC, HNRNPM, EEF2, CALR, PPP4C, HNRNPA2B1, EIF3B, FUS, CCT4, SFPQ, PSTPIP2, GANAB, BLTP2

Column: pone.0060788.s002.xls-FUS_SE_psg-Ensembl_gene
Genes (16): SEPTIN2, PSTPIP2, NDUFS1, PPP4C, HNRNPA2B1, RPL34, SFPQ, FUS, EIF3B, BLTP2, EEF2, GANAB, RPL19, HNRNPM, CALR, CCT4

Column: pone.0060788.s002.xls-siRNA_SE_psg-Gene
Genes (314): PRKAA1, ZPR1, CC2D1A, ADAR, XRCC5, CERT1, HSP90AB1, TRIR, YBX3, DUS1L, HCFC1, PIP4K2A, CYC1, TOMM40, ATP6V0B, C1QBP, PAF1, RPL34, CD63, DDOST, PDIA4, SSRP1, KIF23, RAB3GAP1, SLC4A2, YTHDC1, UBR4, KHDRBS1, RPL3, RPL28, GANAB, NOLC1, PTMS, CKAP5, MCM10, KPNB1, FLNA, MCM5, EIF3B, RPS19, DNAJA1, CDK9, PSME3, MCM4, HNRNPUL1, RNF185, PABPC4, TRA2B, HSPA4, EIF4G1, MSH6, LAMC1, PPFIA1, MAP4K4, RPS24, SDHA, UBQLN1, MAGED1, AMOT, RABEP1, DDX21, TRMT44, RPL7A, TSR1, SPAG9, RPS14, MYH10, PABPC1, DDX6, XPO1, SLC25A1, RBM6, COX7B, AKR1B1, PRPF8, RPS12, DYNC1H1, CLPTM1L, TNKS2, WDR26, SENP3, RANGAP1, RPL14, EIF3D, ATG4B, VMP1, IDH3B, PARK7, CDC123, HSPD1, DCAF1, GNAS, UFD1, PYGL, BAP1, RPS16, MYBBP1A, PRPF6, PRPS1, NOP14, PSMC3, HUWE1, RPS25, VPS4A, EPB41, CORO1C, NDUFA13, HDAC1, GSTP1, FAM50A, ATP5MC2, SMARCB1, APP, PCMT1, STARD7, PKM, CNOT11, RPL19, PSMD1, MCM6, ANP32B, CIB1, CSE1L, CCT2, MRPL21, GLG1, PSMD11, CCDC47, HSP90AA1, C19orf47, IK, KHSRP, AKAP8, NCOR1, EIF1, PRKDC, ADSL, SFPQ, NENF, APLP2, CKAP2, ALG12, GTF3C1, NASP, RRP9, EWSR1, HNRNPH3, SRRT, SMARCD1, SUPT5H, MAP4, UBA52, SRRM2, RNF40, HECTD1, MATR3, PTDSS1, BAZ1B, SMARCC1, GTF2I, RPL4, PES1, PRKCSH, HDAC2, B3GALNT2, MTHFD1, NUP188, PLRG1, PCNA, POLD1, ATAD2, SEC61A1, LBR, ATP2A2, DDX5, PARP1, SLTM, FKBP10, RPL38, NUDC, PSMD13, PRPSAP2, NAP1L1, SUPT6H, PSMA5, U2SURP, TRAP1, FANCI, DDX23, PHGDH, ILF2, DDB1, ATP6V1A, SMC3, UQCRH, EIF4G2, NPEPPS, SRP68, DHX9, ATN1, U2AF1, SMARCAL1, YWHAB, COX5B, CCT4, IMPDH2, DDX27, SNRNP70, AARS1, CCT7, COL18A1, ELAVL1, GNB1, CTR9, EEF2, HNRNPA2B1, EZH2, PPP1R10, NPM1, GAPDH, SRSF11, NME1-NME2, NCAPD3, SAMM50, C1orf35, MAP7D2, B2M, CCT6A, RPS7, PRPF40A, SF3B2, BAZ2A, LRPPRC, POLG, NSMF, SRM, ACADM, SMC1A, EFTUD2, RPS4X, UQCRC2, DEK, ACSL3, HNRNPM, INTS14, ILF3, DHX38, TIMM44, ANXA5, PCNT, GOT2, SUPT16H, ETFA, MED4, PRRC2A, U2AF2, DDX54, SYMPK, BCAP31, CXXC1, TCERG1, CASC3, ALDOA, TUFM, SNRNP200, DNASE1L1, HNRNPDL, SMARCA4, STRIP1, GNL3, KIF1C, MYL6, POLR2F, HDLBP, CAD, NT5DC2, TMEM131L, NCAPG, PDCD6IP, TNPO1, NOL10, INPPL1, UBP1, NMT1, CHAF1A, IFT57, RPS6, CCAR1, COL6A1, RUVBL2, LSM14A, CENPT, AP1G1, EXOSC10, AAMP, SNX17, KDM1A, TALDO1, CLTC, RHOA, EIF3G, MRTO4, NUCKS1, MCM3, FASN, CANX, UHRF1, CST3, TTC27, DNAJC2, ZC3H18, TRIM28, RPL35, COPS6

Column: pone.0060788.s002.xls-siRNA_SE_psg-Ensembl_gene
Genes (314): EIF4G2, CCT7, PRPSAP2, TCERG1, BAZ2A, HECTD1, TALDO1, B2M, NCAPG, MYL6, ELAVL1, ANP32B, RPS24, DDX6, LRPPRC, MCM10, NT5DC2, U2AF2, PSMD11, BCAP31, TTC27, KHDRBS1, SRP68, CST3, DDX54, TNKS2, UQCRC2, CHAF1A, YBX3, HUWE1, MCM3, PPFIA1, GNL3, ZC3H18, HNRNPDL, UQCRH, U2SURP, INTS14, CD63, ACADM, C1orf35, CTR9, EPB41, PSMD13, PES1, PRPS1, XRCC5, CDC123, SMC1A, NENF, KIF23, CNOT11, CCT4, RPS25, PTMS, HDLBP, CYC1, POLG, NDUFA13, HSPD1, RPS7, NMT1, RPL19, BAP1, HNRNPH3, SPAG9, CCAR1, HNRNPA2B1, U2AF1, HSPA4, XPO1, NOLC1, GARS1, SEC61A1, PARP1, EIF3G, CERT1, UFD1, IDH3B, ATG4B, TSR1, CLPTM1L, DUS1L, CENPT, LAMC1, SFPQ, YTHDC1, TNPO1, KHSRP, DEK, CKAP5, COL6A1, NAP1L1, CKAP2, SAMM50, TOMM40, HDAC1, MYBBP1A, HCFC1, POLR2F, UBA52, RNF40, ACSL3, KPNB1, PYGL, GNAS, POLD1, UBQLN1, COX7B, RABEP1, MRTO4, SRM, NUCKS1, HSP90AA1, HNRNPUL1, EIF1, MAP4, BAZ1B, MAP4K4, ALG12, MED4, SF3B2, APLP2, PRKCSH, ATN1, RPL3, EIF3D, RNF185, CLTC, SSRP1, YWHAB, ADAR, ILF3, ATP2A2, AMOT, DHX9, PCMT1, DDX23, TMEM131L, ALDOA, ANXA5, PDCD6IP, GTF3C1, IK, WDR26, SNX17, MRPL21, DHX38, RANGAP1, COL18A1, RPL35, SRSF11, RRP9, NUDC, SUPT5H, EIF3B, SYMPK, PSME3, FAM50A, FKBP10, RPS12, PARK7, MATR3, DNAJC2, AKAP8, EIF4G1, SLC4A2, DNASE1L1, TIMM44, DCAF1, GNB1, NASP, NCAPD3, UBR4, B3GALNT2, PTDSS1, RAB3GAP1, CCT2, TRA2B, SMARCC1, SNRNP70, SRRM2, RPL28, SLTM, DNAJA1, KIF1C, PSMA5, STRIP1, RUVBL2, FASN, RPS16, TRAP1, NPEPPS, INPPL1, CASC3, RPL38, EEF2, CIB1, NSMF, DDX27, VMP1, RPS4X, SUPT16H, PLRG1, AKR1B1, IFT57, SMARCD1, LBR, SMARCB1, ATP6V0B, ADSL, PABPC1, NOP14, DDOST, RPL14, EXOSC10, SMARCA4, RPL4, SRRT, DDX21, CDK9, MSH6, UBP1, DDX5, MAP7D2, PRKAA1, PRPF6, PSMC3, PCNT, QARS1, EWSR1, SMC3, NME1-NME2, SARS1, ATP5MC2, IMPDH2, PRPF8, FANCI, MCM5, ATAD2, MCM6, CCDC47, CXXC1, CC2D1A, PPP1R10, CANX, GOT2, TRMT44, COX5B, SENP3, SLC25A1, ETFA, NCOR1, GSTP1, SDHA, COPS6, TUFM, RBM6, CAD, RPS14, HNRNPM, GANAB, C19orf47, DDB1, PIP4K2A, MTHFD1, APP, GLG1, HSP90AB1, C1QBP, GAPDH, AAMP, MARS1, PHGDH, PCNA, KDM1A, RPS6, MCM4, SUPT6H, ATP6V1A, NPM1, PRPF40A, DYNC1H1, CSE1L, PABPC4, MAGED1, PDIA4, TRIR, VPS4A, SMARCAL1, FLNA, NOL10, RHOA, ZPR1, SNRNP200, ILF2, CCT6A, MYH10, EFTUD2, STARD7, PAF1, CORO1C, HDAC2, PSMD1, RPL7A, PKM, RPS19, AARS1, AP1G1, NUP188, RPL34, SEPTIN2, TRIM28, EZH2

Column: pone.0060788.s002.xls-R521G_RI_pf-Gene
Genes (1444): DAPK3, CLPTM1, THOC6, PYCR1, PA2G4, AGRN, CTPS1, ZNF276, NGDN, GATD3, ILF3, SPOUT1, THRAP3, ZNF777, BRI3BP, MTHFD1L, RDH10, AKT1, CPSF3, PITPNA, UBA52, MTCH1, STUB1, FLYWCH1, ATP1A1, EIF4G2, PICK1, LMO4, TMSB10, PPIF, MECR, HAX1, ODC1, GLS, BTBD1, RBM5, IARS1, LARS2, SGTA, MAGED1, NSUN2, UBE3C, AKAP8, DYNLRB1, PODXL2, FOXM1, HSPA4, NUP85, MRPS11, RAB35, CAPNS1, PCNA, BUB3, DESI2, GPC3, RIOX2, MCM10, NELFCD, EIF4H, MTARC1, ENY2, RNF130, RPN1, RAB8A, TRAPPC8, ATG101, MPHOSPH10, CCT6A, RANGAP1, NDUFB11, HMG20B, MACROH2A1, MYH9, BCAP31, GMDS, BCLAF1, CCT8, PSMD14, SDF4, IFRD2, BCL7C, TOMM34, GORASP2, NOP53, TDP2, ADAM15, GPATCH4, DDX17, MRPS14, FUS, PRDX2, PTMS, ASF1B, CDCA8, EIF2S1, LAMTOR2, NKAP, NOP14, B4GALT3, ATP5ME, IGF2BP1, BPTF, ZNF771, ZNF689, TBP, ELP5, MAP3K7, ICMT, PSMC3, WRAP53, SF3B3, RTF2, DNAJB6, RHBDD3, TOLLIP, SESN2, ATP6V0A1, ATP13A1, MMAB, ATP6V1G1, MPI, SUCLG1, IPO9, GANAB, SPEN, RRP1, CAMK1, SRRT, RFXAP, ATAD3B, TIMM50, STX8, AHSA1, SLC25A5, CTNNAL1, RBX1, ZC3H7B, HNRNPDL, DRG2, EDF1, XRN2, MRPL4, RNPEP, SRSF1, EWSR1, PIM3, MKRN2, RANBP1, VDAC3, CSTF1, PIGS, API5, RRP12, GNB2, APLP2, TMED2, SMC1A, CDC23, MED6, HADHA, YBX3, NFKBIB, NT5DC2, IFT27, TACO1, PIP4P1, POLR3H, E2F1, ANP32B, EPS15L1, NUP88, ATXN10, SUMF2, NUCB1, U2AF1, EXOSC4, TRPC4AP, MCM8, PAIP2, HMGN3, ZNF282, PRCC, HEBP2, ERGIC3, HEATR1, GADD45GIP1, PARP2, SART1, FBL, RPN2, CENPO, R3HCC1, HPRT1, ORC1, RPL31, ATP5F1C, ACAD9, CCDC86, NXF1, SAE1, UNC45A, WDR43, CCNB1, ZNF740, NDEL1, CTSD, PRMT2, MICU1, MAPKAPK2, FUBP1, LAMP1, TACC3, NDUFA10, TUFM, PSMD7, CPSF4, VCL, NVL, FANCA, MTPN, PSMB6, EFTUD2, NUDT21, SMYD5, HIRA, KHSRP, TRIM41, TSC2, DAZAP1, DCAF12, RPL38, HYOU1, DNAJC11, SNU13, ACTN4, KHDC4, SLC23A2, SLC25A39, MAP4K4, NISCH, C1orf35, KPNA1, PEBP1, SFSWAP, SRSF7, MCRS1, GINS4, RPS9, TIMP2, TAF15, SETD1A, PRMT5, PHGDH, NOL10, CD2BP2, ATP13A2, YWHAB, NDUFA1, TMED4, RRP9, SLC4A2, DDX42, CEP104, PTPRF, AGK, UBE2I, DDX56, WDR62, LDHA, SF1, FTSJ3, CSNK1D, ELOB, CD99L2, USP39, EXOSC10, TRIR, ZNF511, BRAP, EDC3, AP2A1, RTCB, PTGES2, CCNF, CDCA5, LRRC59, PACS2, EPB41, SAMM50, NMT1, PRPF6, SIVA1, CARS1, DUS1L, TXNRD2, NPM3, STC2, PTBP1, CTTN, TSC22D3, SSU72, RNF40, RPUSD3, PPT1, RPS19, CCNB2, BUD23, RPS5, NDUFS7, CDK5RAP2, CCT7, PSMD13, SRPRA, HM13, MXD4, UBE4B, ANAPC15, CHMP4B, ANXA11, HK1, WNK1, RSU1, DNTTIP1, SLC1A5, SERINC3, NDUFS3, CERS2, CCAR2, EXT2, KAT7, SMOC1, SEC22B, ZWINT, DCTN3, CHD4, RPAIN, PPIL2, GAR1, GNL3, GNAI2, XPNPEP1, VMP1, CNIH4, ACAT1, HNRNPK, TM9SF4, PFDN2, TP53, PDHA1, MED10, CCT2, UQCC2, DDX49, CNP, RAD51AP1, LAMC1, SMARCB1, DIAPH1, RAC3, HNRNPF, CDYL, UBAP2L, SART3, NOC2L, ERLIN2, OCIAD1, CALU, ARCN1, EIF2B2, DHPS, CYB5R3, WDR74, LETMD1, MRPS26, DDB1, LAPTM4B, FLCN, MLST8, SNRPA, COPS6, TCOF1, POLR3A, NDUFA2, CHAF1B, LRPAP1, RRP15, HOXB9, IARS2, TSNAX, ACLY, BCKDHA, SLC25A10, UQCRC2, SUPT6H, NPEPPS, RIOK3, UNK, SELENOF, RSRC1, CST3, PIN1, NCAPG2, XPO5, LIN9, UBE2T, POLDIP2, ANAPC5, TOP1, ERH, EXOSC2, HSPA14, MRPL21, TMED5, NSMCE2, ATAD2, IWS1, BAZ1A, PTOV1, SLC39A9, MCM6, NUDT5, PGLS, ZRANB2, MINK1, CLPP, IPO5, IFT54, SCAF4, TATDN2, MRFAP1, C19orf53, IVD, FAM32A, BAZ1B, DHX38, YY1, LUC7L3, BUD31, SLC25A1, DYNC1H1, AIMP2, BEX3, SVBP, CCDC47, ARPC5, LAS1L, VCP, SF3B1, MCM4, CDT1, CDKN2A, RPS19BP1, DTL, ZNF24, LONP1, UBL5, KDM5C, CDC37, ANXA5, TK1, LSM7, BUB1, KXD1, ETNK1, CCNA2, TFDP1, UBTD2, MAPRE1, AARS1, RPL19, SMARCC1, PPP1R7, MRFAP1L1, MRPL27, GTPBP4, ATIC, KIF23, MLX, THOP1, USP19, FARSA, KCTD10, CTNNB1, FXN, MAPRE2, TRAPPC10, COQ8A, RPL22L1, SRSF4, INO80E, C19orf47, TIMM44, DVL1, RYK, PSMB1, CTNNBL1, COPZ1, PDRG1, NDFIP2, GTPBP1, USP11, PTK2, GPANK1, IGF2R, POLR3E, DPF2, RBM17, PSAP, YARS1, GLG1, FKBP10, PPP2R5C, CYB5B, TEX261, NCAPH2, METAP2, NUP188, FN3KRP, ISOC1, SDHA, ILF2, SMG5, MDH2, KCTD3, STARD7, CAPZB, DEAF1, CARM1, SLC7A5, ARRB2, RPA1, SELENOH, EMC3, FBXO28, RBM28, SEC61A1, PRPF8, CDK5RAP1, TYMS, GALNT2, ABCC1, MDK, GPS1, DNM2, TOP2A, MAF1, MAPKAPK3, ZDHHC3, RIOK1, TRIP6, ACTL6A, DHX9, L3MBTL2, TRMT2A, PMPCA, LPCAT1, IRAK1, NKTR, MSH6, TAPT1, ARHGDIA, PTDSS2, TBC1D4, RPS16, ARL8A, SRP68, FKBP3, INTS13, GLA, IMMT, APTX, CINP, ACAD8, PBX1, DARS1, DDX41, COPA, BYSL, PSMD3, TSR2, TIMMDC1, TERF2IP, VPS4A, BLTP2, RPS6KB1, LARS1, DERL1, SPTAN1, ARFIP2, KDM1A, RHOT2, KIF22, WDR5, TASOR, CTSA, GCN1, ATP6V1F, RASSF1, PWP2, POLR2E, HDAC2, POLR2A, NSDHL, EMC8, NUP160, ATP6V1E1, SNX9, CNOT3, TBCD, EIF1, NAA10, GYS1, XRCC5, RPRD1B, OTUD7B, ACTR2, AURKB, HDLBP, QTRT1, DCXR, SREBF2, LSM3, AGAP3, TIAL1, CCAR1, HSPA8, LTAP1, EI24, RFC5, PCGF2, CCDC167, YWHAQ, ADAR, CECR2, MLEC, CENPV, BCCIP, YIPF3, LMAN1, TARDBP, TTC19, UCHL1, ARFGAP1, RPL14, UCK2, DGCR8, C1QBP, LSR, SCAMP3, POLR2F, UFD1, COMMD2, MACROH2A2, GSTK1, NOL7, ATP6V1H, SMIM7, CDH2, MAT2A, EEF1A2, UBE2A, GHITM, FASN, DBN1, UCP2, CSTF3, HOXA9, AK2, DUS3L, FAM120A, GET3, INTS1, CBX6, MAPKAPK5, ATXN2L, TWNK, CSTB, DDOST, ANKFY1, AKR1B1, AZI2, ELAVL1, GRWD1, POLR3K, SPTSSA, AATF, MRPL11, PDCD6IP, PARP1, RNF167, KCMF1, ABCF2, GRIPAP1, MATR3, TRA2B, UHRF1, INTS3, MTF2, EMC1, ATP6V0B, SRP72, RECQL4, POLE3, TBC1D9B, MRPS22, PCGF3, EIF4EBP1, UMPS, HP1BP3, IDH3A, DNAJA1, LUC7L, CDCA7, KATNA1, MICALL1, KPNA6, CARHSP1, C11orf58, CLTA, KRR1, WDR83OS, PMM2, FNBP1, ETFA, RPL8, EEF2, PITX1, GNL2, VPS25, KMT2A, NPLOC4, DDX23, PYGL, PAXBP1, HSP90AA1, STAU1, PSME3, MTCH2, ESS2, TMEM259, PRDX1, XPO1, LRRC47, TGFB1, FAF2, ENO1, PSMC3IP, STK25, HSCB, CANX, SHB, NDUFA8, TMEM9, PRR14, ARL3, SAP30BP, FANCD2, RSL1D1, GRB2, LSM4, TTLL12, PRPF31, UIMC1, RIC8A, DVL2, UBE2Z, SREBF1, DIAPH3, PQBP1, DDX27, PRKAR2A, ECHS1, VTI1A, CHUK, BRICD5, COPS3, POP7, PKM, PPM1F, TUBB4B, BSDC1, ASXL2, FUBP3, TRIM44, SLC16A1, MAZ, BOD1, UQCR10, UBP1, S100A13, CLTC, MRPL18, HMOX1, ELAC2, CYC1, RRBP1, MED25, PSMF1, GBF1, TXN, ZNF384, SACK1D, EIF2B3, STK10, KAT2A, GEMIN6, SCYL1, TMEM109, APRT, ALDH18A1, POLR2B, TFG, GMNN, TFRC, GLYR1, CPSF1, PLK1, NENF, HSP90B1, HDDC2, CTNNA1, TOMM40, SMG6, MAML1, POMT2, NCAPD3, RUVBL2, CDC6, MAPK1, NUP62CL, YKT6, DDX39A, MESD, PHF23, MAP7D1, SPTLC1, SAP130, MCM3AP, EEF1D, SNRNP200, SMNDC1, C8orf33, HMGB2, POLR2H, WDR73, PPME1, DFFA, LETM1, ACIN1, ZNFX1, GRPEL1, BMS1, PRRC2C, TSPAN3, SSR4, PTPN1, FAF1, CRK, ALKBH2, EZR, SUPT16H, NRN1, UBXN11, ERLIN1, HCCS, BAP1, USP7, MRPS2, BTG3, POLR2I, DRG1, PCNT, CHD8, HUWE1, MYBL2, SCO1, DIPK1B, ZNF746, COLGALT1, WDR26, EXOSC5, PSMB4, CSNK1E, DGCR2, GDI1, FAM50A, UBALD1, HCFC1, YTHDF2, CHTOP, PFAS, G3BP1, CSK, TNPO2, REEP5, NME3, APP, CC2D1A, FAM174C, SLC25A13, UXT, MLF2, DIMT1, LYAR, SSR2, SKAP2, CAPN2, LATS1, ARMC9, NDUFA13, SUPT5H, TRMT112, COX15, CA8, ADI1, EDEM1, MTHFD1, CEBPZ, SLC38A1, MRPL23, CDC45, SPAG5, EXOSC1, GSE1, PCNP, DEK, SZRD1, ITPA, PRPS1, UCK1, RBM23, RBM10, NARS1, SDAD1, SDE2, VPS26B, URM1, MRPS23, RAB5C, WAPL, UCHL3, PRDX6, TPR, BAX, ARF1, PDCD11, ADIPOR1, RSRC2, CKB, HSPA13, CHAF1A, UBE2M, SMARCA4, SNX2, PITRM1, EIF4A3, PABPC4, MYBBP1A, PNPLA2, NDST1, ITCH, POR, MRPS15, TXLNG, COL6A1, MCM2, MAP4, SFPQ, ARIH2, JAGN1, KPNB1, RAD21, GATAD2A, SSRP1, LRP11, ANKRD40, UTP11, ITM2B, MTDH, STX12, GPBP1L1, MRPL15, KIF1C, NUP205, SQSTM1, SNRNP40, CDC34, PDIA4, DCAF7, MCM5, UNG, M6PR, FBXL3, PSMD1, DHX16, BCL7A, UPF1, PRPF3, NOC4L, HACD3, FXR2, DNPH1, UQCRC1, H1-10, RBM39, TSR1, PPAT, VBP1, NUP93, ARF6, TIMM22, COX7B, AP2A2, USP1, ANXA7, EIF5B, GAL, HAUS8, CALR, UBE2G2, METTL9, RCC2, POLG, CNOT10, PSMD10, DDX54, AMOT, DPM1, U2AF2, PSMD8, GLOD4, SFT2D1, RAB1A, RPS21, PEPD, KAT8, HEY1, NDUFB10, RPS14, NCLN, CPSF6, IDH1, STX5, MON1B, RBBP7, PSMA1, SCML1, PSMA7, ANAPC2, SAFB, TAF11, SPOP, AP2M1, PPP5C, NUP43, RPS4X, NUP133, IMPDH2, STMN1, DDX21, PPP4C, CBS, LBR, BCL9, STIP1, TCERG1, MCMBP, GRSF1, CASC3, DMKN, RHOA, GID8, CKAP2, EHBP1, YWHAH, COG2, NUCKS1, PILRB, CNTROB, PSMA5, CCNK, IFRD1, RAB3GAP1, HNRNPH1, ATP5MC3, RFC2, MFN2, PGRMC1, CIAPIN1, DNAJA2, RTL8A, NDUFA9, BACC1, TCEAL8, PREB, HINT1, CHCHD3, EIF4G1, NUDCD3, TRIP13, PRDX4, CIRBP, POLR2J, UPF3B, MYDGF, TRAP1, CCDC124, FARSB, SPAG9, AMFR, ALDOA, SLC30A9, SNAPC4, NDUFV1, USP22, UBE2Q1, REEP2, MTHFD2, HNRNPM, GNB1, NME1-NME2, ARPC1A, XPO6, AIFM1, SNX17, SLC5A6, PELP1, WDR83, GNAS, COX7C, POLD1, PRPF38B, ATP2A2, RAF1, PSMB2, IFT57, SUV39H2, CCT4, UBE2G1, EBNA1BP2, ENAH, SLC1A3, BRD2, TPX2, TOMM7, NSMCE1, ACBD3, PERP, AFDN, RER1, TUBA1B, MGRN1, RBM25, ARF4, TRIM28, SRPK1, WAC, SRSF11, CCNI, MAP2K1, GUSB, PPIB, PAICS, ANKRD17, LIG1, DDX5, PTK7, RFC4, MCM3, QRICH1, UROD, BRMS1, ETF1, RPL37A, UBE2C, ALKBH5, NMT2, DTNBP1, PES1, PTBP2, COMMD4, SPC24, MSI2, APH1A, EIF2AK1, RFWD3, HDGF, NCOA6, SCAMP2, ZMYND19, PRDX5, COX6B1, FAU, NAPA, IMP4, WRNIP1, DDX3X, MTREX, OTUD5, CDV3, ALYREF, CD81, SGPL1, MFAP1, FMR1, PTDSS1, NT5C3B, QTRT2, GSPT1, LARP1, FTO, SDHB, ARPC2, HSD17B12, TRA2A, RNF187, PLS3, FLOT2, TKT, PIH1D1, EFHD2, PGD, IFT52, PAK1IP1, CCDC117, PAFAH1B3, GAPVD1, WDR1, CDK16, NAE1, TAOK2, RELA, TAF2, ERGIC1, CKAP5, PRMT1, NTHL1, HNRNPUL1, IDH3G, MTSS2, ACBD6, OGA, MAPKAP1, SNF8, YRDC, SRSF9, ISCU, VEGFA, PITPNB, FNBP4, ENOPH1, RNASEH2A, GFUS, HES4, NDUFS5, CLTB, FBXO9, RBM26, GTF3C3, TIMM23, MAPK8IP2, OS9, DHCR24, MRPL52, WASHC5, AAMP, ABCD3, SF3B2, FLII, CALM3, NGLY1, PUS1, PMAIP1, ADSL, CYBA, NCAPD2, AP1B1, RPL36AL, KHDRBS1, MCM7, RBM3, TUBGCP2, NFX1, ABRACL, POLR2G, PGAM5, SYAP1, LMNB1, MTA1, NUDC, PPP2R1A, KIAA0930, ATP5IF1, FIBP, CHMP2A, GPX4, XBP1, PRKCSH, PSMA4, PARK7, PSMA3, NOM1, NR2F1, EMD, AKR7A2, CAND1, SPG7, PCMT1, AHCY, EIF4G3, EFHD1, SLBP, LRPPRC, RPL35, JMJD4, ZFR, TARS1, IPO8, PNN, HSD17B10, MRPL2, PPP1CC, CKS2, SEC13, ZNF428, TREX1, TAF5L, GOT2, AP1S1, TSPO, SRSF5, BRD4, UTP4, POLR1A, STRN4, NDUFS6, CNOT7, APMAP, CTCF, CCDC43, ADAM17, EPN1, RAE1, SCRN1, ATAD3A, TICRR, HAUS5, NUP153, ESPL1, LSM14A, TBX1, AP1M1, RUVBL1, ECI1, COX4I1, PPRC1, CTBP1, HDAC1, GSTP1, USF2, MBTPS1, PSMC4, PIP4K2B, TIMELESS, TIMM21, GATAD2B, TPD52, RPA2, SRSF2, AKAP8L, FLOT1, NANS, EIF5A, NDUFAB1, DAD1, HSD17B4, SH3GLB1, TMEM43, POLE, UBL4A, NOC3L, FLNA, RRP1B, CHAC2, CTR9, NCDN, PLCG1, NOLC1, COA7, MRPL17, ERAL1, LARP4B, SLC35B1, ZDHHC5, XPC, DHX30, BRK1, PSMD11, STOML2, TROAP, CDC25A, TALDO1, SF3B6, RUFY1, MYH10, MYL6B, FOXK2, MIS18BP1, IDH3B, MRPS21, TFE3, TMEM115, SOD1, PAF1, YTHDC1, HTATSF1, SPSB2, PPP1R9B, SNRPG, CREBBP, POLD2, NDUFS1, TXLNA, GRN, SCARB1, PSMB7, CHCHD6, SNRNP25, CDK4, SF3A1, NCBP3, UBC, TMED9, METTL3, SRM, POLR1C, CRTC1, FYN, MRPS12, NUDT1, PRRC2A, CRELD2, CDK2AP1, AKAP1

Column: pone.0060788.s002.xls-R521G_RI_pf-Ensembl_gene
Genes (1446): MARS1, MRPS12, NOP53, MRPL2, HDGFL2, MYL6B, MRPS15, FAM50A, TBCD, KDM5A, SPG7, PCNT, USF2, HSPA4, DMKN, FBXO9, BLTP2, HDGF, LRRC59, RPL37A, ACTL6A, SPINDOC, SPSB2, CTCF, FASN, PERP, PSMB6, NUP160, EXOSC4, MPI, NOM1, TUBB4B, TGFB1, MRPL4, RRP1, NRN1, BSDC1, POMT2, KPNB1, FLYWCH1, SEC61A1, NDUFA1, GUSB, COQ8A, ACTR2, TTLL12, HADHA, CANX, MAP7D1, ALDOA, OGA, ARIH2, ABRACL, CRK, HOXB9, SERINC3, YY1, IARS2, POLE, PAFAH1B3, VEGFA, ATP6V1H, PACS2, ISCU, AFDN, LIG1, MYH10, TIMMDC1, GOT2, MACROH2A2, ZNF24, PICK1, TOP1, GRB2, SF3A1, LYAR, EMD, CNTROB, NSDHL, DRG1, PPP2R5C, PAXBP1, RBM17, DEAF1, SDAD1, HAX1, MED6, TIMM22, NCAPD2, NFKBIB, NUDT1, MRPL18, KHDRBS1, HES4, BRI3BP, MRPL11, SNX2, GNAS, AMFR, ANKRD17, NUP205, TCEAL8, STAU1, PDCD6IP, ACAT1, SARS1, UBE2Q1, DTNBP1, AIMP2, ENOPH1, GLYR1, MICU1, CCNB2, MAPKAPK3, ADI1, EXT2, HNRNPH1, SF1, MRPL17, CARHSP1, SUMF2, AP2A1, CDYL, SLC35B1, CCAR1, UBE2I, KCTD10, RNASEH2A, ICMT, SVBP, AIFM1, MLF2, COX4I1, USP39, MCM3, RAF1, MAPKAP1, PIGS, SF3B1, SLC25A39, EPN1, AMOT, SNRPA, TOMM40, PRPF3, IMP4, HK1, ODC1, COPS6, PABPC4, HMGN3, ENY2, GSTP1, RAB8A, DCTN3, EDC3, FBXO28, ABCF2, CHUK, CCNI, MDH2, NCBP3, PFAS, MDK, UQCRC2, BUD23, FKBP3, ARRB2, NMT2, PTBP2, PTDSS1, ATP6V1F, ATP5ME, RFXAP, CA8, EIF4G2, FARSB, GNL3, GATD3, GORASP2, TERF2IP, PSMB2, AURKB, FXR2, SUCLG1, ZNF771, MON1B, CDC6, KCMF1, CAND1, NOP2, MRPS22, UPF1, NDUFV1, TYMS, MCM8, ELAC2, MAP4K4, GRSF1, TCOF1, TAF11, EMC3, NOL10, UTP4, RPL36AL, DHX38, PSMA4, MMAB, ELAVL1, RPS19, SSU72, MRPS26, BCCIP, PTPRF, MTHFD2, ZNF689, ZWINT, FNBP1, WAPL, RAB5C, CD81, PDCD11, CCNA2, ELP5, MCM7, QRICH1, LMO4, C1orf35, ABCC1, ACLY, FXN, ATP6V0B, HSPA13, CTNNAL1, LRRC47, NOC2L, CSTF1, IGF2R, CD99L2, TACO1, GSTK1, TRAPPC8, CDCA7, SSRP1, PPP4C, SGPL1, RUVBL2, SREBF2, L3MBTL2, GLA, KAT8, ARHGDIA, BUB1, TCERG1, TIMM50, NDUFA13, MRPS2, TMEM109, TRIM44, GET3, DNM2, DTL, GADD45GIP1, RBM23, EIF4G1, KPNA1, NARS1, UBE2M, PITPNA, RRP15, BPTF, IPO8, TMED2, UBE2A, TASOR, TFG, OCIAD1, CCT8, HSPA14, TXLNG, TRMT112, CLTA, NDUFA9, SSR4, FKBP10, PPAT, MTF2, IRAK1, ANXA5, ARF6, TROAP, UTP11, GINS4, EIF5B, BAP1, FYN, ATIC, KMT2A, PEBP1, NUP133, URM1, TIMELESS, ADSL, NAPA, RBM10, MRPL23, PIH1D1, DDB1, SIVA1, QTRT2, GYS1, ATP6V1G1, PDRG1, VPS26B, SLC25A1, GNB2, HSPA8, RBBP7, HYOU1, ETNK1, BOD1, BAZ1A, DDX42, SLC30A9, ARMC9, VPS51, ZMYND19, PRDX1, TRIR, SDF4, ARL3, PSMC3, PAICS, PLS3, SCYL1, ARFGAP1, CTSA, RPN1, BTG3, DDX3X, TARS1, MRPL21, CCDC43, SZRD1, SAFB, MCM5, KDM5C, NUCB1, VPS25, CBS, MTPN, PCNA, GANAB, SAE1, UBXN11, MCM2, TRA2B, ZC3H7B, SRP72, RUVBL1, M6PR, MBTPS1, COA7, NPLOC4, WRNIP1, SEPTIN9, NISCH, STX12, GPS1, CARS1, MLX, PBX1, YARS1, FAF2, HUWE1, DCAF15, MATR3, NDUFB11, SRSF2, METTL3, MTSS2, NOC4L, RELA, TSR1, NDST1, LRP11, HSD17B10, POLR2J, STK25, GFUS, ACAD8, POLR3E, NDUFS7, AP2M1, EWSR1, PAIP2, ZNFX1, C19orf53, YIPF3, STK10, PPRC1, ZDHHC5, SRSF9, DHX9, DARS1, SNU13, U2AF2, RANGAP1, NUP43, CKAP5, KIAA0930, SPOP, CDC34, ZNF384, TXNRD2, PPP2R1A, EZR, INTS1, CENPO, KRR1, BRICD5, TMEM9, RNF40, HNRNPF, APP, UBAP2L, SQSTM1, TSC2, MINK1, KATNA1, API5, KAT7, RCC2, CSTF3, PTMS, EI24, DDX27, MTCH1, CNOT7, OS9, POLR2B, ATAD3B, NDUFA2, PRCC, CNP, FAM32A, ZNF740, ATXN2L, TMEM43, GEMIN6, PDIA4, PHRF1, RPS14, RYK, LPCAT1, TUBGCP2, TXN, SMIM7, PHF23, ADAM15, GNAI2, NSMCE2, EEF2, ERLIN1, UFD1, QTRT1, SF3B3, RPS21, EXOSC5, CAPN2, RIOX2, HDAC2, FLII, FN3KRP, UQCC2, GALNT2, MRFAP1L1, ATXN10, STMN1, RTCB, MRPL52, ATP13A2, HCFC1, MED25, TBP, ACTN4, RSRC2, THRAP3, STOML2, LSM7, YBX3, SRSF11, RBM3, TUFM, HNRNPK, THOP1, MTCH2, AHCY, LAMC1, KXD1, FUS, FANCD2, CCT4, CDK4, GLG1, PRPF6, CASC3, EMC1, PGRMC1, HDDC2, RPS19BP1, SCAMP3, AKAP8L, PTOV1, MTREX, LARS1, ERGIC3, POLDIP2, DAD1, SPAG5, GRWD1, ATP5IF1, PELP1, DVL1, SRSF7, SLC38A1, XRN2, PSMA7, PSMD11, NOL7, UBE2G1, DUS3L, FTSJ3, FLNA, LDHA, PRDX6, DESI2, STX5, TBX1, HEATR1, EPB41, GID8, POLG, SNAPC4, SRSF4, SYAP1, PPME1, DYNC1H1, PCMT1, POLD2, TK1, PRMT1, GAL, HDAC1, AGAP3, RTF2, CENPV, UBE2G2, CKS2, POLD1, CKB, HDLBP, DNAJC11, XPO1, MRPS11, KHSRP, RPS5, DHCR24, MAPK1, ACIN1, FMR1, WAC, RPTOR, BAX, ARL8A, CNIH4, RFC4, DDX39A, ZNF777, VCP, PRPF38B, TSNAX, CALU, SUPT16H, NUDT21, ITPA, NDUFA8, PPIF, SELENOO, CCDC167, SLC23A2, HMG20B, TUBA1B, RPL22L1, ACAD9, GHITM, TAPT1, BRMS1, HSD17B12, FBL, JAGN1, ILF3, SRP68, AKAP8, WDR62, SMNDC1, RPN2, NELFCD, ERLIN2, EFHD1, BYSL, DCAF12, VPS4A, LAPTM4B, MRPL15, GATAD2B, SPC24, CTNNB1, HSP90B1, SDE2, RPL19, KIF22, MAZ, LETMD1, LSM3, ATP1A1, CAPNS1, GPX4, NAE1, CEP104, DDX21, PNN, APMAP, NTHL1, ARPC2, SDHA, CRTC1, RSRC1, SMARCC1, MED10, CHMP4B, GMDS, GARS1, MECR, PRDX4, MAPK8IP2, SART3, UQCRC1, MRFAP1, KDM1A, NDUFS3, CIAPIN1, NCLN, NSUN2, SCAMP2, IVD, CSK, APH1A, NDUFA10, NDUFS5, CDK2AP1, EIF2B3, POLE3, DBN1, TPD52, NOC3L, NCAPD3, TRA2A, MRPS23, SMARCB1, SLC25A13, TIAL1, CDCA5, MFN2, KHDC4, H1-10, NDEL1, TRPC4AP, FBXL3, UBE4B, CECR2, SFSWAP, GPATCH4, HOXA9, GTF3C3, DIAPH3, LETM1, ATAD2, INO80E, CCDC47, TMEM115, BMS1, SF3B6, CDKN2A, HEY1, RNF130, USP11, ATP2A2, BTBD1, SOD1, NCDN, STRN4, PRPF31, SNRNP200, TMSB10, PTBP1, LARP4B, WDR1, SUV39H2, MAP3K7, KPNA6, CPSF1, UROD, PPIB, EMC8, BEX3, POLR3A, IMMT, B4GALT3, MAT2A, STC2, EIF4H, PSMA1, TRAPPC10, EIF1, NENF, TRAP1, SESN2, SNF8, SPTAN1, MAPKAPK2, LSM4, MFAP1, ADAR, ANAPC2, DHPS, RPA1, LAMP1, RNF167, RER1, SLC1A5, BCLAF1, NUDT5, DIPK1B, UBP1, RNF187, NPEPPS, CARM1, POLR3K, CREBBP, SART1, WDR26, FNBP4, EIF4EBP1, ZNF511, WDR74, PMAIP1, ILF2, IDH1, PITRM1, HINT1, EIF2B2, PSMA3, ATP6V1E1, ATP13A1, IWS1, MAP2K1, RIC8A, ATP5MC3, WASHC5, DGCR8, DDX56, MYDGF, NUP88, CNOT10, LBR, GLOD4, NGLY1, EIF4A3, ANP32B, CCDC86, PYGL, TAF2, POLR2G, TBC1D9B, TAOK2, PKM, RRBP1, POLR1C, GSPT1, IFRD2, AKR1B1, HNRNPUL1, NOP14, VBP1, PSMC3IP, RDH10, AGRN, PHGDH, SRSF5, DERL1, CLPTM1, SNX17, AP2A2, TSC22D3, POLR2I, XPNPEP1, TMED9, WDR73, PPT1, NDUFS6, CCNF, ACBD3, CLUH, UCK2, EBNA1BP2, KIF1C, UBL5, MKRN2, COPS3, SLC7A5, TXLNA, PSMF1, CSNK1E, PPP1R9B, NUP62CL, PDHA1, PARP2, SEC13, NKAP, LAS1L, SLC4A2, BCL7A, CDK5RAP2, MIS18BP1, PLK1, ENO1, TM9SF4, TIMM21, CCT2, SETD1A, RPL14, PTPN1, EHBP1, KAT2A, FOXK2, SCO1, HIRA, CLTC, PSMB4, SGTA, PTK7, SHB, TIMP2, CHCHD6, BRAP, HNRNPDL, NUDC, MSH6, ERH, SPTLC1, NT5DC2, LUC7L3, CTPS1, SLC16A1, SPOUT1, RBM28, PRKCSH, CLPP, KCTD3, UXT, LONP1, RIOK1, IDH3B, SELENOF, SAP130, ERAL1, PSMB7, CBX6, PQBP1, EDF1, APTX, GAR1, NXF1, DVL2, RPL31, PLCG1, NPM3, IPO9, XPC, GRPEL1, TMEM91, YKT6, FOXM1, AKR7A2, UBE2Z, ZNF282, NDFIP2, IFT57, RASSF1, MAF1, PTGES2, ZNF428, IFT27, WRAP53, PSMD7, RPAIN, MCM3AP, UBC, PILRB, UBE2C, POR, LIN9, DDX23, CDK5RAP1, UBTD2, MICALL1, TSPAN3, DDX17, COX15, SCARB1, GPC3, RBX1, PWP2, DIAPH1, TACC3, POP7, PSAP, METAP2, NAA10, POLR2H, CHMP2A, ASF1B, GAPVD1, G3BP1, MYBL2, ASXL2, EDEM1, REEP2, PPP5C, RPS4X, PTDSS2, POLR2F, CPSF6, AKT1, STX8, EFHD2, RPS6KB1, NUCKS1, EFTUD2, COG2, ARPC5, RHBDD3, SFT2D1, GPBP1L1, PES1, ESPL1, DDX41, POLR2A, AAMP, PFDN2, SSR2, CDC23, PSMD14, KIF23, RECQL4, CST3, DGCR2, RNPEP, USP22, CDV3, PARK7, RBM5, AGK, SLC1A3, CERS2, MAGED1, AP1B1, RTL8A, MPHOSPH10, PRKAR2A, MXD4, PSMD8, NCAPH2, RPUSD3, TTC19, ORC1, PRDX5, TRMT2A, PIP4P1, ALKBH2, RBM25, CTSD, TFE3, SMARCA4, SPEN, COX6B1, WDR43, TOLLIP, NOLC1, CINP, DPF2, FAF1, COMMD2, RFC2, TRIP6, SLC5A6, DDX54, EPS15L1, MCRS1, MAPRE2, STUB1, TDP2, IFT54, ALDH18A1, CC2D1A, INTS3, AP1S1, MAPKAPK5, PSMD1, NDUFAB1, C11orf58, XBP1, PAF1, RPL35, PRRC2C, SEPTIN11, AP1M1, NANS, ECI1, BCAP31, NME1-NME2, EXOSC1, TPR, TSR2, ARF4, VMP1, CPSF4, DDOST, ATAD3A, AK2, ADIPOR1, METTL9, FAM120A, YTHDC1, MTDH, TATDN2, STARD7, RPL38, CDC25A, CDT1, SAMM50, GRIPAP1, SLC25A10, AARS1, SMG6, CDH2, UNG, CCAR2, VCL, YRDC, IFRD1, PPM1F, CTNNA1, CDC45, NUP93, UCK1, SNRNP25, ANXA7, IDH3G, PMPCA, GLS, GMNN, UMPS, NDUFB10, IMPDH2, DEK, E2F1, LRPPRC, HP1BP3, LARS2, PARP1, UNK, MLEC, XRCC5, USP1, DCAF7, WDR83OS, ECHS1, ELOB, PUS1, LTAP1, PIN1, GRN, BAZ1B, PSME3, GTPBP1, ZRANB2, CTNNBL1, GTPBP4, GATAD2A, CSTB, PIM3, HM13, NUDCD3, PCGF3, MSI2, PPP1CC, EEF1A2, HSP90AA1, C1QBP, RSL1D1, REEP5, RAB1A, VTI1A, UNC45A, MRPL27, IPO5, PRPS1, MCMBP, ZNF746, BUD31, PMM2, ETFA, XPO6, SRPK1, RHOA, USP19, COPA, SCML1, TOMM34, RBM26, ZNF276, POLR3H, CTR9, IARS1, CHCHD3, CCT7, SMG5, SFPQ, FAM193B, DPM1, SRRT, RAB35, MAPRE1, ISOC1, SRSF1, U2AF1, ITCH, PSMD3, EIF5A, RAB3GAP1, NVL, RRP1B, NT5C3B, DAPK3, ALKBH5, WDR5, OTUD5, DFFA, BCL7C, SACK1D, TMED4, PA2G4, PRR14, ZDHHC3, RPA2, LSR, DNPH1, FAM174C, RBM39, PITPNB, DAZAP1, NUP153, CYB5R3, TFDP1, IDH3A, CCDC117, CD2BP2, NGDN, CDCA8, CYB5B, MTA1, MAML1, RHOT2, LRPAP1, HACD3, LMAN1, YWHAQ, NDUFS1, SREBF1, LMNB1, AKAP1, TOMM7, CPSF3, GCN1, COMMD4, COL6A1, PSMC4, EIF4G3, CCT6A, CNOT3, YTHDF2, PPP1R7, XPO5, DUS1L, TFRC, PEPD, TALDO1, CHD4, TWNK, TREX1, NCAPG2, WDR83, CLTB, GSE1, PNP, SLBP, TNPO2, C8orf33, PRMT5, INTS13, RIOK3, WNK1, SMC1A, NCOA6, HAUS8, UBE2T, IFT52, ANKFY1, FIBP, PREB, EIF2S1, GNL2, MAP4, TBC1D4, RPS16, HMGB2, MTHFD1, TRIM41, CDC37, SAP30BP, CHAF1B, SEPTIN2, HCCS, RAC3, NMT1, HSD17B4, CTBP1, PAK1IP1, EXOSC10, PRPF8, EEF1D, THOC6, YWHAH, UBE3C, TRIM28, CENPX, COX7B, NUP188, FUBP3, R3HCC1, PITX1, ARPC1A, CCDC124, RFC5, LARP1, ADAM17, MTHFD1L, TICRR, HSCB, MESD, CRELD2, GNB1, SLC25A5, DRG2, SNRPG, DIMT1, TOP2A, FTO, SELENOH, TAF5L, HPRT1, CPSF7, PGLS, TP53, ERGIC1, MTARC1, HNRNPM, USP7, SUPT6H, MRPS14, UPF3B, NKTR, SPAG9, YWHAB, COPZ1, HTATSF1, RFWD3, JMJD4, IGF2BP1, ANKRD40, ESS2, TIMM44, DNAJB6, RUFY1, CAMK1, ANAPC15, MYH9, CDK16, FARSA, CYC1, VDAC3, SDHB, PSMD10, CYBA, UCP2, DDX5, SH3GLB1, MYBBP1A, TMED5, PXMP2, TPX2, CHAF1A, ZFR, C19orf47, ARCN1, MCM6, PNPLA2, PSMD13, APLP2, SCAF4, CALM3, ARF1, AHSA1, SNRNP40, BCL9, GBF1, RSU1, CKAP2, CHTOP, ITM2B, FANCA, DNAJA2, ANAPC5, SF3B2, PSMB1, ANXA11, PSMA5, ETF1, FAU, ATG101, RANBP1, SMOC1, DDX49, PYCR1, NME3, POLR1A, MCM10, PPIL2, EXOSC2, EIF2AK1, CCNK, CSNK1D, ALYREF, BUB3, PRMT2, RRP9, MCM4, LUC7L, NSMCE1, SUPT5H, CHD8, RAE1, RPRD1B, ATP5F1C, PGD, APRT, DYNLRB1, DNTTIP1, FLCN, SNX9, UCHL1, CALR, HMOX1, TEX261, TKT, MLST8, HEBP2, COLGALT1, GDI1, UCHL3, BRD4, SLC39A9, UBALD1, ARFIP2, TSPO, TARDBP, LATS1, DNAJA1, RAD51AP1, AZI2, MACROH2A1, CCNB1, SMYD5, SKAP2, TMEM259, CEBPZ, PCNP, PRDX2, CAPZB, RPS9, PODXL2, STIP1, SRM, PTK2, RAD21, SRPRA, ATP6V0A1, POLR2E, CIRBP, ENAH, NFX1, RRP12, COX7C, DCXR, TRIP13, NUP85, RPL8, LAMTOR2, MGRN1, UBL4A, NR2F1, FUBP1, UBA52, ABCD3, SCRN1, CHAC2, UQCR10, UIMC1, DHX30, FLOT2, S100A13, CTTN, QARS1, SPTSSA
